Gene lists read by software from the paper's tables and supplementary files (Rummagene). Names were converted to human gene symbols, whatever the organism studied; row order is not kept.

Genes (181): SLC34A3, ALB, NPR3, RELB, COL22A1, DNAI4, SPEM2, GDF5, SKOR2, RHCG, ASB2, PLK5, H1-4, DCN, GPT, ESPN, CCL5, SERPINB2, MYPN, TCEAL7, ZFP3, ZNF676, SV2C, TNIP3, CTF1, BPIFC, PCDH12, TNNT2, ARHGEF33, DNAH7, NCF1, DGKK, SLC28A3, KBTBD13, URGCP-MRPS24, JSRP1, IGSF21, TNF, SCG2, C7orf57, KLK8, SYNGR3, SERPINE1, TMC4, KRT75, USHBP1, ALK, MC2R, IL11, LRRD1, ARL14, LRTM3, BEST3, SLC32A1, LRRN1, ALOX15, DHRS9, YPEL4, C1QTNF12, OTOP2, RGS6, ONECUT3, DAB1, CPNE9, NPHS1, RASL12, IL7R, RAET1L, TMEM217, H2BC8, C2orf66, CEMIP, SPP1, SOX30, CAGE1, SCRT2, CCDC13, TMEM200A, FOXJ1, LRRC10B, ZNF560, SFXN2, DRC1, MMP19, PHF24, FABP6, KCTD8, SHISA9, TSKS, SPINK1, VGF, RSPH10B2, KRT7, BCL2L15, SOX11, DOCK10, IL13, MYH7, PCDHAC1, TAC1, ADGRG1, SHISA7, PASD1, NEUROD4, MEIG1, GRIN2B, PAX8, ABCA13, IL16, HSPB8, USP17L7, ASPHD1, H2BW2, CRYM, NPFFR2, PTPRN, PIWIL3, SSTR2, UNC79, KLHDC7B, SH3TC2, FGD5, GP1BA, PKD2L2, IGFN1, H3C2, CACNA1F, COLEC11, RIPPLY2, ZNF600, CATSPERE, ITGAX, ZNF280A, CLTRN, SACK1C, PKD1L3, PIK3CG, SCG3, CRISPLD2, CD70, CYTH4, KRT16, SLC6A1, CGA, H4C5, H2BC6, TUNAR, CYP2C19, FRG2, FOXD4L1, GNA15, ZNF723, PPP1R27, HCRTR1, MMP10, TGM4, RASD1, SPATA6L, GJB3, SYN1, ANGPTL4, WDR87, SSTR1, KCP, CTXN2, CPLX2, GAPDHS, DMRT1, USP17L2, WFIKKN2, ANKRD1, BCL2A1, CPNE5, INHBA, MADCAM1, XKR9, ACTBL2, GRP, C19orf38, DMGDH, FRG2C
Column: Table_1.xlsx-Up-regulated_genes-Gene_ID

Genes (180): HSPB8, TUNAR, CCL5, BCL2A1, GP1BA, RELB, SFXN2, SYN1, RAET1L, TMC4, CEMIP, SPEM2, CYTH4, JSRP1, SH3TC2, HCRTR1, COL22A1, SCG2, GJB3, ANGPTL4, IL13, DAB1, RASD1, KLHDC7B, CGA, CPLX2, KLK8, LRRN1, KRT16, GAPDHS, RSPH10B2, MMP19, FRG2C, ZNF560, DHRS9, ZNF600, SERPINB2, IGSF21, NPFFR2, H1-4, DOCK10, DRC1, ZNF676, DCN, PKD2L2, C19orf38, PIK3CG, MYH7, PLK5, C7orf57, SLC34A3, MADCAM1, KBTBD13, SYNGR3, SOX11, PPP1R27, WDR87, USP17L7, TCEAL7, USHBP1, FABP6, DGKK, SPP1, SOX30, ALB, ASPHD1, BPIFC, TMEM217, ABCA13, KCTD8, IL16, CCDC13, LRRC10B, CRYM, TMEM200A, PKD1L3, XKR9, DNAH7, C1QTNF12, SLC32A1, UNC79, KRT7, NPHS1, CD70, ADGRG1, FGD5, MSANTD3-TMEFF1, CPNE5, CTXN2, PTPRN, CYP2C19, NPR3, ZNF723, BCL2L15, H2BW2, ACTBL2, NCF1, KRT75, SSTR1, USP17L2, FRG2, TAC1, RIPPLY2, PAX8, FOXD4L1, TGM4, SACK1C, DMGDH, SCG3, ASB2, SLC6A1, GDF5, WFIKKN2, MMP10, SLC28A3, ESPN, ANKRD1, RASL12, CPNE9, CACNA1F, FOXJ1, COLEC11, RHCG, ARHGEF33, SHISA7, VGF, SKOR2, GRIN2B, H4C5, SERPINE1, PCDH12, TNNT2, SPATA6L, DMRT1, LRRD1, CRISPLD2, H3C4, PCDHAC1, URGCP-MRPS24, CTF1, ALOX15, PHF24, CLTRN, CAGE1, SPINK1, TNIP3, ARL14, C2orf66, INHBA, TSKS, PIWIL3, MC2R, SCRT2, CATSPERE, GRP, ZFP3, YPEL4, IGFN1, MYPN, LRTM3, OTOP2, ITGAX, TNF, MEIG1, PASD1, IL7R, RGS6, SSTR2, ZNF280A, KCP, GPT, BEST3, ONECUT3, ALK, SV2C, DNAI4, NEUROD4, SHISA9, GNA15, IL11
Column: Table_1.xlsx-Up-regulated_genes-Symbol

Paper: PMC12391048
